Paper: PMC10014068
Source: Rummagene, which extracts columns of genes from supplementary tables. Genes are given as human symbols even where the study used another organism, and not in the table's order.

Column: ACEL-22-e13766-s001.xlsx-Upregulated_Venn_Intersects-a_b_c_d_intersects; ACEL-22-e13766-s001.xlsx-Upregulated_Venn_Intersects-a_b_c_intersects
Caption: genes were consistently upregulated under all experimental conditions (Figure 2a, Figure S2a and Table **S1**)  Table S1:Supporting information  Click here for additional data file
Genes (7): IGFBP3, TMEM217, GPRC5A, CCDC80, ANGPTL4, H2AC6, CDKN1A

Column: ACEL-22-e13766-s001.xlsx-Upregulated_Venn_Intersects-a_b_intersects
Caption: genes were consistently upregulated under all experimental conditions (Figure 2a, Figure S2a and Table **S1**)  Table S1:Supporting information  Click here for additional data file
Genes (5): FOLR3, CPA4, ACTBL2, FLG, CSMD3

Column: ACEL-22-e13766-s001.xlsx-Upregulated_Venn_Intersects-a_c_intersects
Caption: genes were consistently upregulated under all experimental conditions (Figure 2a, Figure S2a and Table **S1**)  Table S1:Supporting information  Click here for additional data file
Genes (169): BTBD19, C3AR1, ATOSB, IQCN, COL21A1, DNAH12, C8G, PSORS1C1, ADAMTS12, LTBP2, FAM228B, POLN, WDR97, SLC25A45, TMEM132B, SPATA31H1, TSPAN10, ZNF117, LRRC37A3, GPT, MST1R, H2BC12, CYP4F11, HCN2, COLQ, ANXA10, PAK3, PNPLA7, SPTBN5, ARSA, PAMR1, PSD2, IL3RA, C1orf116, DGKG, TLL2, NIBAN3, KCNAB2, ALPK2, ACVR1C, GALR2, DAB2, ULBP2, KLKB1, FAT4, PCDHA6, FSCN2, TNFSF18, EME2, RPL17-C18orf32, LOXL2, LAMC2, SAMD9L, FN1, MFAP4, EGF, ZNF404, SNAI3, DUSP6, MEGF6, ASIC3, ABCA4, TAGLN, PSG4, FREY1, ANKRD24, SLIT3, PDLIM2, CFAP96, ANKRD35, DYNC1I1, GRIK2, AHNAK2, VWF, CFAP70, MMP19, BFSP1, COL8A1, VSTM2L, LTO1, PKD1L1, CUL7, PRSS23, H2AC13, PLXNB3, PLXNA3, AGRN, LMOD1, SERPINB7, ARSL, TTLL3, LAMA3, ARHGAP4, S100A1, ARMC12, TMEM40, H3C4, ZNF846, LRRC56, PAPSS2, BMP4, ST8SIA1, TRIM74, H3C10, PSG1, FBXW10B, P4HA3, H2BC21, ERCC6, PCDH7, GBP3, INHA, SERPING1, CATSPERG, LY96, ERV3-1, SERPINE2, ZNF320, TNXB, PGAM2, TRIM73, DNAH10, MYL9, AOC2, SLC51A, H4C8, MUC20, LIPG, P2RX6, TNFRSF11B, SSC5D, KRT19, ZNF528, ARMH1, NMNAT2, TGFA, H2BC11, TLCD2, CPZ, CFAP57, PLXNA2, DIPK1B, H1-2, VTN, MT-CO1, IL6, MT-ND6, CEMIP, SLC6A13, IL13RA2, H3C6, RASGRP3, GPRASP1, SPEF1, GAS6, MEI1, DAW1, ENDOU, SLC26A8, SAT1, CUBN, AMY2B, GFAP, FSTL1, COL18A1, SYCE2, SPATA32, SDC2, S1PR3

Column: ACEL-22-e13766-s001.xlsx-Upregulated_Venn_Intersects-a_d_intersects
Caption: genes were consistently upregulated under all experimental conditions (Figure 2a, Figure S2a and Table **S1**)  Table S1:Supporting information  Click here for additional data file
Genes (189): FN3K, RP1, PTGER4, ADAMTS1, SLC4A8, FOXM1, MELTF, TSPOAP1, DYNLT4, IER3, LPAR1, IL1B, SLAMF7, S100A5, ZBED2, ADGRF4, CFAP20DC, DYSF, AMIGO2, NAALAD2, SERPINE1, ADAMTS6, ABCA9, TMEM171, FAM167A, MMP1, SV2A, NAV3, NES, HKDC1, UCHL1, E2F7, MUC19, NLRP3, CLTRN, HSPA6, PCDH1, MTAP, SDK1, EPHA4, MAGIX, OAS2, NYNRIN, NPR3, SLC35C1, CCDC183, ARHGAP27, SH2D2A, CSF2, PRDM8, SUSD4, GATA2, ZDHHC11, CCND1, PGM5, B4GALNT1, MMP9, ZNF813, CAMK1G, RXFP1, SLC26A4, SERPINB2, IL21R, C1QTNF9B, RIMS2, DMBT1, KIAA0319, DUSP5, ARHGAP33, GBP5, PLK3, BEX1, CHTF18, CFAP251, ADGRF1, CREB5, SP6, HTR1D, GLIPR1, NT5DC4, NPIPB6, PSCA, AJM1, CENPI, DHRS2, LRRC8C, GTSE1, APCDD1L, NRG1, FST, HYAL3, IDO1, RIPOR3, F3, PAPPA2, RRM2, ITGB2, RYR2, GINS4, E2F8, TRIML2, WNT9A, CPNE7, SLC37A2, CGN, EFNA2, PLCB4, VNN1, H3-7, NEK10, RAP1GAP2, PEAR1, RFLNB, EVI2B, ADAM11, ATP6V0A4, KIF18B, SLIT2, ENTPD8, ST6GAL2, CYBA, ITGA3, HELZ2, LONRF3, MYBL1, MATN3, GBA1, ADRA2C, GPR75, CCN2, SEMA5A, UCN2, TUBA1B, UBASH3B, DLX2, NOXO1, DPF1, SLC46A3, IQGAP3, QSOX1, KIF21B, SHISAL1, IL11, SUSD1, KDM4D, KRT34, LTBP1, ETS1, PTGS2, MKI67, GADD45A, ST8SIA5, G0S2, ADAMTSL5, FGF2, TAF13, SLC45A4, CLDN6, EFCAB5, MYLK2, GNAT2, PMEPA1, DKK1, WDR62, ROBO4, PDGFB, IFITM10, PTPN22, ADAM19, IL1A, XRCC2, NCF2, CCDC190, MN1, FLNB, SEMA7A, LETM2, SELPLG, CPNE5, MYBL2, NLRC3, PTGER1, FRMD4A, TUBB2A, LHFPL6, ANPEP, TMCC3, SLC35F3, WNT7B

Column: ACEL-22-e13766-s001.xlsx-Upregulated_Venn_Intersects-b_c_d_intersects
Caption: genes were consistently upregulated under all experimental conditions (Figure 2a, Figure S2a and Table **S1**)  Table S1:Supporting information  Click here for additional data file
Genes (28): PALMD, PAPPA, ACTA2, TNFRSF10D, SPARC, CHI3L2, SCG2, CACNA2D1, CLSTN2, ARRDC4, EPAS1, TXNIP, ZNF469, DNAI3, VSIR, SCN2A, BTG2, PLAT, GPR155, BDNF, PTCH2, CFH, TRIM22, COL4A5, DPP4, LIPH, DPYSL4, GABARAPL1

Column: ACEL-22-e13766-s001.xlsx-Upregulated_Venn_Intersects-b_c_intersects
Caption: genes were consistently upregulated under all experimental conditions (Figure 2a, Figure S2a and Table **S1**)  Table S1:Supporting information  Click here for additional data file
Genes (31): DPP4, TNFRSF10D, SLC16A4, LIPH, PALMD, PPP1R3C, GPR155, CACNA2D1, EPAS1, CFH, BTG2, DNAI3, TXNIP, BDNF, CHI3L2, PLAT, VSIR, ARRDC4, ZMAT3, CLSTN2, TRIM22, SPARC, SCG2, ACTA2, GABARAPL1, COL4A5, SCN2A, PTCH2, PAPPA, ZNF469, DPYSL4

Column: ACEL-22-e13766-s001.xlsx-Upregulated_Venn_Intersects-c_d_intersects
Caption: genes were consistently upregulated under all experimental conditions (Figure 2a, Figure S2a and Table **S1**)  Table S1:Supporting information  Click here for additional data file
Genes (822): CHPF2, TVP23B, DNAI4, ADAMTS14, KRT37, NPIPB15, GLMP, DMPK, WIPI1, GRM5, COL4A6, SNRPN, H2AC8, SSR2, ADHFE1, OSTC, NAT9, CYTIP, SLC38A10, TMEM229B, ANKRD29, ATP6V0E1, PPIL6, CHID1, CAPG, ADAMTS15, MFSD11, CCDC30, MPPE1, ZNF429, ITGBL1, DMD, SH3BGRL2, PTGIS, CLCN5, RNASEK, OSR1, ZNF843, SLC38A11, GNAL, ABCB11, KRT18, PPIC, JTB, P4HA2, SLC14A1, CCL20, LGMN, ICAM1, CCDC81, MAN1B1, FGF7, RAB6B, ACHE, NTN5, UGGT2, POGLUT2, PSAP, LAMA4, KCNN4, SLC18B1, GLT8D1, IFIT2, ATP6AP2, CLCA2, CD151, ITGA1, CNPY4, HLA-E, GGCX, ALDH1L1, SLC3A1, CAMK2B, SYT15, ZCWPW1, YIPF3, PIK3IP1, CNPY2, PAM, KCNT2, PCDHA7, SDSL, IGFBP7, MDGA1, CFAP119, MSLN, RSPH4A, FAM50B, PCDHB10, AGT, TM2D1, ANKEF1, ORMDL3, NCAM2, PRDX4, PLA2G4C, IFT20, PLSCR4, C5AR1, HYKK, NOMO3, ZACN, PTPRQ, PLEKHB1, ADAM23, CYP26B1, SLC9A9, VIT, IL10RB, TST, CFI, C11orf96, PLXNB1, PCSK1N, KCTD16, DNASE1L1, ITGA11, RGS2, CAPN3, SLC2A5, FGF12, PCDHB6, ZNF793, MFSD1, MUC1, SESN1, PLXNB2, MGAT4B, SLC7A7, HM13, TPM2, TRO, COL4A3, AGA, CPA6, STK32A, LMTK1, CRB1, NME5, XG, NUDT14, CLPTM1L, VIM, MCEE, ANXA5, RND3, CST3, ARMH4, SPAG4, CLIC2, TUBB4A, C1S, MGP, ZDHHC1, FRY, C1orf122, ZNF433, SELENOM, PLD3, TXNDC15, CARD14, CCDC40, GPX8, ARSB, ALDH3A1, ABCA7, TMEM205, HLA-F, SPNS1, GHR, ADORA2A, SEC16B, EMC10, CD4, SELENOW, SDF4, ITGB4, GDF5, JAG1, RPL34, NRXN3, CHODL, RARRES1, NPAS2, COL5A2, TGM1, IDUA, CACHD1, MR1, SRA1, GPER1, KDELR3, EPHA7, ADPRM, SLC39A7, SLC4A5, PHLDB3, HLA-C, MYADML2, HNMT, GFRA1, KIAA0319L, PRSS54, TMEM175, PROS1, MAPRE3, RGS5, MAGED1, FBXO16, TRNP1, LAMA5, CDK18, FKBP2, SEC31A, ITGB6, ZBTB47, CYBRD1, HSD11B1L, MYOZ2, P2RX4, NNMT, ATF7IP2, CTNNBIP1, COL4A2, NEK11, ZNHIT1, PCDHB16, SERINC4, P4HB, COPZ2, AAMDC, ANOS1, ZDHHC9, SERPIND1, TSGA10, SHISA4, GALNTL6, PRLR, PCDHB14, CDH10, TSPO, IL32, LOX, RAB24, RAB17, VAMP8, ANK3, ITM2B, RNASET2, TOMM7, TENT5A, TPRG1L, SPHKAP, ACE, LMF1, GSDMC, TBKBP1, SCPEP1, CCDC148, ATP5IF1, PSG9, GRIA1, MYL5, LDAF1, TIGAR, CDNF, H2AC7, CD72, EVA1C, DHRS12, PYCR1, GAA, FBXW9, FCGRT, MAGI1, FKBP14, BBOF1, SLC43A2, C5orf63, AK4, TTC3, PDIA3, FBXO32, FUCA1, LRRC73, JOSD2, TRIB2, CRELD1, CCDC167, PLAAT4, GNPTG, TMEM187, TRPM4, CHPF, CDH3, VWCE, SDF2L1, CDIPT, TMPRSS7, MAPRE2, LIMS2, CD63, SIAE, RBKS, SERPINH1, CKAP4, CACFD1, ISLR, NCSTN, ACAA1, NUCB1, SLC40A1, IFT43, FAM229B, CTHRC1, NPR1, BCO1, SARAF, CTSO, SLC39A11, RABAC1, ADSS1, CGREF1, DNAH1, PHPT1, OVGP1, PTCHD4, PLPP5, CYP2E1, CD36, APLP2, RGS11, SYNGR2, COL1A1, UACA, GSG1, CTBS, PCDHGC5, EPHA3, ADH4, MFGE8, ZNF135, IGIP, BTN3A2, MGARP, FKBP7, GALNS, TLR3, RHOC, PIGS, CATSPERE, TBC1D8B, PIERCE2, PCDHB13, CTSZ, GRN, EFEMP1, ASTN2, FGGY, SLC33A2, ERLEC1, ERGIC1, TGM5, SLC35B3, SSTR1, RNF128, C3, LRRC23, PON2, PRSS35, CD200R1L, ETFB, NPAS1, REEP2, EVI5L, NECTIN4, MRC2, CCPG1, CDS1, CFLAR, CTXN1, KCNK2, CFAP263, CERCAM, SLC25A41, ZNF233, ANKRD22, IL1R1, SCHIP1, RAB11FIP4, TTC23L, ABCA3, HSPG2, OSTN, RETREG1, ATP6AP1, TMEM139, LAMB2, ADAM21, FMOD, CAMK1D, SDF2, GLT8D2, GPLD1, P4HTM, RPN2, AK8, SERF2, GAP43, COL17A1, MANSC1, SHBG, GALNT11, RHOD, ARHGEF37, RMDN2, GALNT5, ARSG, GUCA1B, GFUS, NUDT16L1, GINM1, ZSCAN18, RAB40B, LYRM9, MARK1, FOXE1, STRA6, C4BPA, EFEMP2, SIX2, MYDGF, TMEM200A, LTBP3, UPB1, CCL2, CDKN2B, GABARAP, TLCD1, NUDT18, NOMO1, PDIA5, LAMC1, BANK1, GIPC2, MNMIP1, LPAR2, TMTC1, CCDC159, QPRT, CBLN3, MYCT1, CAMKMT, RASL11A, C11orf24, MRAS, LRPAP1, SLC9A7, SLC39A13, DNAI7, SPRY1, SULF1, RNF141, EPS8L2, RRAS, KLHDC1, MEST, NXF3, KRTAP4-8, NME3, FAM234A, CLEC11A, PHEX, CFAP299, SULF2, APP, TMEM35B, CD9, RWDD2A, BEST4, DDR1, EIF2AK3, REEP6, PIK3R3, RHBDD3, COL11A1, RDH10, DENND6B, DHRS9, H2BC5, DBNDD1, COL4A4, KRT32, GPRC5C, B4GALT7, CYB561, ENG, MIA2, BSDC1, NCKAP5, EMC7, CKB, C2orf81, TMEM59L, BBS9, GALNT3, MMP28, POFUT2, CLN5, NUCB2, SLC26A11, PLA2G15, SLC29A3, B4GALNT2, QPCTL, LRRN4CL, OSCP1, C18orf32, MBOAT7, DENND2C, GSTA4, HAPLN3, CPA5, SMPD1, HS3ST1, SLC16A12, ZNF467, PEX11G, DCDC1, ERMP1, KRT38, FBLN5, GOLGA5, FANK1, NTRK3, CREB3L1, TMEM150C, DHRS3, VAMP2, NAALADL2, SLC37A3, KMO, CCDC102B, GASK1B, SLC12A4, DNAJB9, TRAPPC6A, TSPAN8, CAPN9, GSTM2, FTCDNL1, KRT33B, MXD4, ARLN, ITIH3, SERPINI1, KRT15, CHST7, OAZ3, DOCK6, ERGIC3, PRICKLE1, GKN2, ANKRD42, SH3BGR, ZBBX, EVA1B, CPM, LRP1, TMEM179B, LRP1B, TMPRSS15, ASAH1, AOPEP, CD55, WHR1, MAGEH1, TMEM216, PCDHB4, PID1, TMED9, IGFBP2, ANK1, RHCE, CCDC184, PLEKHG4, MIB2, SGSH, CTAGE1, CADM1, ERBB4, CIB1, RNASE4, POSTN, EGFL7, FBXO2, PRSS12, FBN1, BCAP31, KCND2, INPP5D, SEZ6L2, GTF2IRD2, LRRK2, ADAMTSL4, IFI27L2, FCGBP, SLC44A3, COL24A1, RSPO3, PTPRM, CRELD2, NWD1, PCDHGA4, FAM8A1, CLSTN3, BMPER, RELN, CROT, CYB5R1, COG6, RCN3, SLC17A5, ZDHHC14, PCYOX1L, AKR1A1, APOL1, DKK3, LHX9, CRYAB, CTSF, PCDH10, IFITM3, TMTC2, EFCAB6, TMEM45A, KRTAP1-1, CDH18, NOMO2, OCEL1, YIPF2, ECH1, XKR6, SSR4, ASIC5, ACKR4, C1GALT1C1, TSPAN13, MROH8, IL34, SLC1A1, TCTN3, CABCOCO1, NLRX1, FAM3C, PDZD7, DRC9, DCDC2, PPIB, TMEM38A, NADSYN1, FUOM, NBEA, EMC3, TNFRSF21, PSG5, SAMD3, ZNF563, EDEM2, A1BG, ZNF790, COL5A1, LXN, ATP6V1G3, FKBP11, ARMCX2, PRRT3, SESN3, LRP10, EFHC2, C6orf58, ADM, ANO10, PCDHGA2, EBI3, SLC75A1, TIMP1, FAP, GSN, ZNF177, MAGED2, SIL1, ERP44, ITFG1, DKKL1, FKBP10, MEGF11, APLP1, SLC22A17, TMEM59, F11R, ERMN, FRMPD3, KCNB1, CD34, RIMS1, CFAP43, PCDHB5, ARMC2, XRCC4, ISOC2, ADAMTS13, DSC1, KLHDC9, ATP7B, TMEM150A, ENTREP1, ARMCX3, P4HA1, MAN2B1, SLC45A1, FKBP9, FNDC4, PLOD1, TMEM163, CCDC110, PLTP, HCST, OST4, NPEPL1, TMEM219, SPATA17, KRT36, SULT1A1, GLB1L, TCTN1, PCDHB8, NPTX1, NPDC1, YIF1A, ARPP21, MANBA, BMP1, CPQ, LAMB1, PDGFRA, P3H4, PBXIP1, ACOT13, CYB5D2, SYNGR1, DNAAF8, ENDOV, LIPA, DNAAF11, COL4A1, PCOLCE2, TG, ANXA13, MYO3B, DNASE2, SIRT4, C4A, LCA5L, OPTN, SEC11C, SCUBE3, P3H3, MICA, CREG1, VLDLR, C1orf53, TTLL1, P3H1, GARIN5A, KLHL38, NALCN, PCDHGA1, APOL2, STAG3, ROPN1L, CD99, PIGZ, C11orf65, TXNDC17, CREB3, ITGA2, MAN2B2, DAB1, STOML1, XPA, CPE, THBS3, FBXO6, SLC25A20, PTPRO, CALR, KCTD8, DNAJC4, TRPM8, DPCD, PNPLA1, ZNF610, ACYP2, RNF212B, PCDHA12, DNAJC10, SIDT2, COL10A1, TSPYL2, COL3A1, CCSER1, CELF2, GPR137B, ROGDI, PCDHA4, GPAT2, TMED3, JAG2, BAMBI, FDXR, RNLS

Column: ACEL-22-e13766-s001.xlsx-Downregulated_Venn_Intersects-a_d_intersects
Caption: genes were consistently upregulated under all experimental conditions (Figure 2a, Figure S2a and Table **S1**)  Table S1:Supporting information  Click here for additional data file
Genes (59): SIPA1, ELOVL5, RTN4RL2, SEMA6B, AUTS2, CEP57, RAVER2, SYT12, LAPTM5, SLC12A5, SORL1, CYP39A1, FSBP, TMT1A, RGMA, MAP2K6, AKR1C1, CSF1, IRX3, IGFBP4, STMN3, CCDC69, NFATC4, ARHGEF19, SERPINA5, CHAD, CDON, DAPL1, PLLP, GPM6A, OAS1, LRIG3, PKDCC, ZNF395, PSMB9, NCKAP5, EPHB3, MYLIP, FGFR3, EFNB3, UNC5B, TLE2, ABTB3, ST6GALNAC2, SIGIRR, CDKN1C, SLC2A12, PCOLCE, RASSF9, MAP1LC3A, EPSTI1, PCCA, SENP7, NR1D2, SHF, ISG20, ATP23, NDRG2, ZNF467

Column: ACEL-22-e13766-s001.xlsx-Downregulated_Venn_Intersects-c_d_intersects
Caption: genes were consistently upregulated under all experimental conditions (Figure 2a, Figure S2a and Table **S1**)  Table S1:Supporting information  Click here for additional data file
Genes (840): CENPN, HROB, ARHGAP19, EXOSC8, BRCA2, FOXO1, BRCA1, GDF6, ZNF681, BRME1, CAMK4, LCORL, NOSTRIN, HAUS5, DTYMK, CGNL1, SSRP1, MMS22L, ZNF710, LRRTM2, RFC4, ATXN7L2, SYNE3, H2BC17, PAXIP1, RECQL4, C9orf40, PDP1, TMEM97, USP28, HAUS4, DMC1, CCDC15, LCOR, LIN54, ZSCAN12, BCL2L12, MTCL2, PIF1, MTHFD1, KANK2, BLM, NRGN, MCM4, ZNF530, SYTL4, NCAPD3, FOXS1, USP31, THAP12, ZNF519, CDK1, MGAT5B, NAV2, SMC1A, NASP, AURKB, ACRV1, NUP50, KIF15, CDK15, TPX2, NET1, B3GNT5, PTGER2, BATF3, PDE7A, TAF5, TRERF1, TNRC6C, PTGES3, TFAP4, ZNF714, LMNB2, FIGNL1, NDRG4, SYNE2, FOXRED2, FMNL1, UBE2T, NMU, H1-10, TIPE1, ANKRD18B, CLN6, NR0B1, DNA2, H3C3, MTBP, KIF18A, CDC6, CATSPER1, GSTCD, C1QTNF2, TICRR, CENPU, CEP128, POLE, CKS1B, GINS4, WNT7B, PHF19, MBOAT1, L2HGDH, MCAM, SMCHD1, FANCL, PRKAR2B, CDC25A, PAQR8, RUMY1, ZNF730, ZNF619, FBXO5, IL1RN, ADAMTS6, CENPM, GPSM3, CSE1L, LPAR1, NUP107, KIF23, SMC4, RAB8B, KPNA2, HTR1B, NCAPH, ZNF124, DEK, CNOT6L, RFC3, CBFB, PROSER1, RMI1, ANPEP, MCM9, WEE1, RUNX1, CCNF, COL7A1, MAP3K20, CNTRL, ARHGAP27, SACS, EXOSC9, PDP2, ACVR2B, TLNRD1, DNAJC9, GLYATL2, CENPW, ZWINT, TTF2, TFAM, FANCD2, KIF22, GEN1, TBC1D31, RALGPS2, BORA, PM20D2, CEP152, SV2A, MXD3, RUMY2, TROAP, UBE2C, PFAS, MCM8, NRP2, F2RL1, RNF169, SECTM1, SFMBT1, SLAMF7, ESCO2, ADGRA2, DSN1, MYO19, KIF11, SPAG5, HMX2, CENPO, ZNF100, CBX5, YPEL1, CDH24, CFAP251, AFG2A, TTI1, IL1A, PRC1, ESPL1, CDC25C, PODXL, ISM1, ATAD5, STIL, METAP1, MYLK2, ZNF385A, SASS6, DEPDC1, SCN5A, CDC25B, SPC25, H2AZ1, BMAL2, NXPH3, DBF4B, H2AZ2, CDK2, MND1, USP13, TM6SF1, PRPS2, CDC20, RAD51, RPL39L, TTK, SLF2, PTGER4, HNRNPD, CDCA8, UTP20, TOP2A, PGF, LRRC8C, MATCAP2, KIAA1958, MMD, PHGDH, DSCC1, SPIRE2, SLCO4A1, RAB38, CTSS, WNK4, TFR2, RDM1, GDNF, CKS2, ZNF689, BUB1B, RGS17, GLI3, DBF4, SFXN2, POLD3, FANCA, C1QL1, FAM81A, CDHR5, CKAP2, SKA3, CPNE2, KIF14, DUS4L, IQGAP3, ALX1, ZIC2, TRHDE, SLC6A15, H2AX, C6orf141, CIP2A, ZNF703, PITPNM2, AURKA, CDKAL1, SDC1, EXPH5, PABIR2, CAVIN4, GAS2L3, FST, PALM3, NAA50, VEGFA, CDC7, LRR1, MTFP1, SIM2, ETS1, NEMP1, POLE2, NAV3, SP4, CRACD, ST6GAL2, UBASH3B, SPDL1, HMGB3, NUP153, HMGXB4, CENPQ, NSD2, SPC24, GPD2, XRCC3, ORC1, FAM111A, ANP32E, SMC2, MOCS1, CDC45, C5orf34, RCC1, DHFR, TAF9B, PASK, ARHGAP33, FOXM1, ARHGAP11B, C2CD4C, FANCE, FIRRM, HNRNPH3, TMTC4, WDR4, GRPEL2, GINS2, MEX3B, HAUS6, CENPI, DDN, PXMP2, TRIM47, MTAP, XRCC2, PDGFB, TBL1X, FUS, PLCL2, PCNT, DTL, PLEKHA7, KDM4D, SLITRK3, CARD10, KIF4A, MCM2, BARD1, ACBD7, ABHD3, NT5DC4, OAS3, PRIM1, XPO1, CCDC77, TCF7, E2F2, STARD8, PHF6, ZNF114, FKBP5, PTBP2, LRRCC1, PCNA, SOCS2, DLGAP5, ZNF736, EME1, BEND3, IL11, CEP72, GUCY1B1, LMNB1, FANCB, PIMREG, NUP210, PREX1, HCFC1, CTDSPL2, PSRC1, KHDRBS1, CENPE, RRM1, WWOX, ENO2, RIMS2, NRM, WDR62, CLSPN, KIF24, MCM7, E2F1, RAD51AP1, SOX11, SGO2, ZBED3, MAP3K7CL, PRTFDC1, CENPF, MT1E, RMI2, GFPT2, PRIMPOL, ERCC6L, EPHB2, FOXD2, C1QL4, SGO1, HHIP, ASPM, AMTN, TYRO3, TUBA1B, VRK1, E2F7, TSLIG3B, SCML2, KIF20B, ARL6IP1, CLMN, RACGAP1, TCF19, RASEF, ZCCHC8, LONRF3, BRIP1, RFC5, MNS1, SLC37A4, ENTREP2, B4GALNT1, METTL4, ANLN, NDC1, FBLN7, PELI2, ANGEL2, MSH2, MCTP1, SERTAD4, MIS18BP1, PRIM2, APLN, CENPH, PRRG4, ETV4, BCL7A, NKX3-1, OIP5, CEP55, SOCS3, RBMX, HIP1, RBL1, SLC37A2, PSMC3IP, HJURP, LRP8, SAPCD2, TRA2B, RHNO1, DDX11, HMGN2, GSG1L, SKA1, ALG10B, INPP5J, SENP1, PLK1, NCAPD2, SLC25A40, CDCA7, TK1, EVI2B, GPSM2, PTN, ZNF695, USP1, FSD1, SFPQ, PCLAF, HNRNPA2B1, TNFRSF1B, KNTC1, INCENP, DLX2, OBI1, SP6, PDE4A, PRR11, CDKN2C, COQ2, FMR1, DDX39A, DPF1, NR2C2AP, SMARCD1, TMC7, CD274, AFAP1L1, NEDD1, SLC7A1, C18orf54, WDHD1, DDIAS, HNRNPH1, C21orf58, CHRAC1, ATAD2, TRIM6, PLK4, PBK, SRGAP1, CCNE2, ZNF107, CDK17, RANBP1, RFC2, CTCF, SANBR, DNM1, LEF1, POLQ, CSF2, CHAF1B, SLX4IP, CYRIA, MGME1, PSD4, TMPO, DERA, HMGB1, NES, HMGB2, SIMC1, RAP1GAP2, PMCH, ERI1, HDGFL3, PEAR1, SHPK, CWF19L1, GPR63, MIS18A, TYMS, FANCI, NUSAP1, RAD54B, POC1A, WDR76, NCAPG, GINS3, ACKR3, CDCA5, THBD, EZH2, TIMELESS, UBE2S, QSER1, EBLN2, KIF2C, FEN1, POLA2, KIF18B, DIAPH3, SEMA7A, KIF20A, LIN9, RBP7, RFWD3, CIT, KHSRP, DENND4B, ARSI, RFLNB, CENPA, RUMY4, NUDT15, AK5, MYRF, NCF2, CNN1, THAP10, CSGALNACT1, RHEBL1, CCNA2, FBXO43, RNASEH2A, PARPBP, MYO5C, TNFRSF19, DOCK10, TACC3, ZBTB39, MCM10, C4orf46, MT1M, RUNX2, MAB21L2, NEK2, CSF1R, BUB1, TCOF1, DCLRE1B, BCL2, ZNF236, FOXP1, GLCCI1, FLNB, RIF1, DNMT1, UBR7, MTFR2, BIRC5, SLC4A8, PKN3, NCAPG2, CCDC17, KLHL23, SPIN4, ZBED1, BACH1, VSIG10, SACK1D, MYBL2, SCML1, GAB1, GTSE1, CBX2, DUS3L, MZT1, AMIGO2, IPO9, FADS1, HNRNPA3, ADCY3, FERMT1, SETBP1, G0S2, CHTF18, PNPLA3, TRIM59, PATZ1, GATA2, PLEKHG4B, CENPP, ALG10, CCDC150, ORC6, HIRIP3, TIFA, NDC80, RPS6KA1, JPH2, DYNC2I2, ZNF367, CEP85, TMEM200B, DARS2, SORBS1, MPHOSPH9, FGFBP3, SLF1, MCM6, CDKN3, TPPP, DLX1, HTR1D, KIFC1, RBPMS2, HELLS, AS3MT, LBR, MAD2L1, ADGRG1, CREB5, EVI2A, NUP155, INAVA, TRABD2A, MKI67, CKAP2L, ROBO3, FAM111B, ZNF273, LIG1, ARL6IP6, TOPBP1, ROBO4, RGCC, RRM2, TEDC1, NPAS4, RPP25, HASPIN, APCDD1L, CCNB1, SLC43A3, POLA1, KNL1, ZNF300, SMC3, TMEM268, TMEM71, KAT6A, SLC35F3, PATL1, ZNF724, PPTC7, SUV39H1, GAPDHS, MDC1, ANKRD44, ECM1, TEAD4, EFNA2, MFHAS1, POLD1, TNFAIP6, BRI3BP, NUP62, RTKN2, NOX4, UCN2, EXO1, CDC42EP3, ARID3B, DCK, CEP135, HNRNPDL, CEP78, ADD2, CALML4, PRDM1, LHX1, MYBL1, DPY19L2, KNSTRN, HES7, KIF5C, PTTG1, NUF2, DUT, ASF1B, MCIDAS, CTSV, CRISPLD2, TRIP13, CDCA3, INTS7, CHEK1, CGN, DEPDC1B, NOG, NTM, MCM5, GLI2, NLRC5, DTNB, RTTN, RNF157, C8orf88, ANKRD28, ZNF85, FANCG, STMN1, CHN1, PHLPP2, MCM3, POGLUT3, MAMLD1, ZFPM2, CDCA2, GINS1, NT5DC3, SLC29A1, PARP1, SLC6A6, CDK14, NDE1, ECT2, RAD54L, STARD9, SHCBP1, GJC1, SHMT1, PDE1C, GREM1, PARD6G, KHDRBS3, MUSK, SUV39H2, KRABD2, GPRIN1, ELOVL2, CLCN4, HAUS8, KCNH1, ARRDC2, AKAP5, AGPAT5, TRAF3IP3, ARHGEF39, RBBP7, ZGRF1, LFNG, ITPKA, CEP97, APOBEC3B, AXL, CORO1A, ZNF185, REEP4, TCHP, ERRFI1, ERBIN, MELK, FBL, TMSB15A, CHAF1A, RAD21, ZBTB2, EEIG2, ARHGAP11A, MASTL, PTMA, CPAP, HMMR, CCNB2, PKMYT1, TMEM106C, NEIL3, CNOT9, CIITA, E2F8, CHRNA5, B3GLCT, THOC6, PAQR4, RASD2, GPR75, PAGR1, KCTD14, CENPK, ACTL6A

Column: ACEL-22-e13766-s001.xlsx-HIFA_Venn_Diagram-PLK4_VS_608
Caption: genes were consistently upregulated under all experimental conditions (Figure 2a, Figure S2a and Table **S1**)  Table S1:Supporting information  Click here for additional data file
Genes (61): CD7, KCTD11, ADM, PPP2R5B, MAP1S, SERPINE1, PGM2L1, NT5E, CHST2, SEC24A, STXBP1, CDKN2D, ARFGEF3, BAMBI, RAP1GAP, SYT7, TUBB3, ZSWIM6, ATF3, IRS2, TMEM158, PCDH1, ZNF335, STAC, PLOD2, SLC6A6, GLIS2, ADAM12, NAV2, PRDM1, PTGS2, MYADM, ARID3A, RORA, F3, KIF3C, CCNG2, PRR5L, PDLIM2, NEDD9, CBL, PPP1R3B, GJB2, KDM6B, PANX2, CDCP1, PRDM10, EGLN3, ARID3B, PAG1, PDGFB, PHF1, TACR2, ANLN, GPRC5A, ZSWIM4, PIM1, DNAJB2, TUBA1A, TNXB, ABTB2

Column: ACEL-22-e13766-s001.xlsx-HIFA_Venn_Diagram-sgHIF1A_PLK4_vs_Cont_PLK4
Caption: genes were consistently upregulated under all experimental conditions (Figure 2a, Figure S2a and Table **S1**)  Table S1:Supporting information  Click here for additional data file
Genes (24): CA9, ATP8B3, PCBP3, P4HA1, TREM1, RRAGD, RHOB, ZNF143, CXCR4, ANKRD37, ORC1, PTX3, CTSK, JMJD6, RAB20, STC1, HILPDA, ALDOC, MSANTD3, INSIG1, ARID5A, ENO2, CLK1, PFKFB4

Column: ACEL-22-e13766-s001.xlsx-HIFA_Venn_Diagram-Intersect
Caption: genes were consistently upregulated under all experimental conditions (Figure 2a, Figure S2a and Table **S1**)  Table S1:Supporting information  Click here for additional data file
Genes (33): ACAP1, SLCO4A1, VEGFC, CXCL8, CAVIN4, MYH15, QSOX1, VEGFA, RELT, ITPKA, KDELR3, PTHLH, SCG5, KIF2C, ANGPTL4, CSRNP1, LOXL2, CCNP, SYDE1, C10orf90, VSIG1, SLC2A3, CCDC17, PER1, DOK3, ADSS1, PAPSS2, NYAP1, DTNA, PLAUR, ITGA5, KIF18B, IER3

Column: ACEL-22-e13766-s001.xlsx-Replicative_Senescence_Up-Replicative_Senescence_IMR90
Caption: genes were consistently upregulated under all experimental conditions (Figure 2a, Figure S2a and Table **S1**)  Table S1:Supporting information  Click here for additional data file
Genes (161): FUCA1, STC1, SAT1, TENM1, BDH2, GRIA1, CCND2, BDKRB2, GDF15, C3, HSPG2, WNT16, CXCL6, RNF128, PCDHB16, FLRT3, BMP2, ABCB1, NT5E, LAMA1, QPCT, LRP1, DNER, MASP1, STC2, IL1B, HSD17B6, LMCD1, GANC, FBXO32, CXCL8, EDN1, CNTNAP1, TGFB2, MXRA5, RPS27A, ATP8A1, DGLUCY, SLC1A1, KIFC2, MAP1LC3B2, MYO1D, DYRK1B, THBS1, KCNJ2, SLC25A19, IGFBP7, IL6, C1orf74, SYNPO2, ADAM9, ANGPTL4, ANKRD1, ZNF433, TSPAN31, ELMOD1, IGF2R, TCIM, MYPN, TMX2, LAMB3, ICAM5, HBD, RASGRP3, TXNIP, CD274, SERPINB2, ROM1, PAPPA, NRG1, BRD3, PLXNB3, PDK4, TGFBI, ABCA2, ING2, COXFA4L3, ATRNL1, PIK3IP1, TRAPPC2, IGFBP3, TNFRSF10D, BBOF1, CXCL1, PDK2, COL7A1, SLC7A2, AMIGO2, HTR7, HBEGF, CELSR3, NOMO2, INHBA, UNC79, STYK1, SEMA3C, HLA-C, LRRC28, CXCL10, SYF2, GAS6, KYNU, IL24, SRPX2, PCDH1, COL4A1, HMCN1, CRISPLD1, RNF170, MACROD1, ABI3BP, COL11A1, SERPING1, CNNM1, BIRC3, YPEL2, TYSND1, PCDHB10, ULBP1, GM2A, NFE2L3, CDCP1, TNFSF18, BMPER, RASGRP1, SREBF1, PSG5, FN1, ATP6V0A1, EPHA5, PSAP, RNASE4, SERPINE2, JAGN1, CXCL5, PRKAB2, CFB, NR3C2, PHYH, FZD8, PBXIP1, INPP5F, IL1A, PLOD2, FBN1, PCDHB14, SEMA6D, ICAM1, SEMA6A, TMEM170B, FLT1, ADAMTS12, SLC35B3, SERPINA3, CTSS, NDFIP2, IER3, GADD45A, SLC22A4, NKX3-1, RNF150

Column: ACEL-22-e13766-s001.xlsx-Oncogene_Induced_Senescence_Up-Ras_induced_Senescence_Up_IMR90
Caption: genes were consistently upregulated under all experimental conditions (Figure 2a, Figure S2a and Table **S1**)  Table S1:Supporting information  Click here for additional data file
Genes (146): HAS2, HK2, ANGPTL4, SEMA6D, TRIB1, CST1, ICAM1, TMEM156, SLC16A6, MMP3, ITGA2, TNFRSF10D, NAMPT, TNFAIP6, NPC1, NT5E, TMX4, ATP1B1, GEM, E2F7, G0S2, ODC1, SERPINB7, SERPINB4, CD82, DUSP6, FJX1, HRAS, SLC39A8, GABRA2, C3, SERPINB8, CXCL8, RAC2, INHBA, CXADR, OSGIN2, CXCL3, TSPAN13, CYP2S1, SMOX, MMP1, QPCT, SLC43A3, BIRC3, CORO2B, SAT1, DUSP1, NRG1, IL1A, HBEGF, PLA2G4A, PNP, CLDN1, DCC, CSF2, SLC20A1, KYNU, IL11, NRIP3, BMP2, COXFA4L3, PDK4, PTGS2, PTGES, VEGFA, TCIM, NDNF, NDP, TNFAIP3, GFPT2, VSNL1, CXCL6, CKS2, TM4SF1, IL6, RGS5, NCEH1, GAL, FER1L6, PTPRN, CD55, RGS4, AREG, TNFSF15, PIM2, LRP8, PRDM1, CDCP1, KCNJ15, BCL2A1, AMPD3, INA, CNIH3, ZC3H12A, GK, CSF3, CCL20, SERPINB2, ENC1, GLA, IL24, EREG, TFPI2, FGF2, MFSD2A, IL13RA2, SPRY2, CLGN, PLAU, LIF, SLC7A2, CA12, EHF, AKR1B1, SLC39A14, IER3, NFKBIA, CCL7, CXCL1, SEMA7A, STC1, ZC3H12C, SLC22A4, RAB27B, IRAK2, IRAK3, NFKBIZ, MMP10, NR4A2, SLC6A15, PLAUR, GDF15, MCTP1, CXCL10, SPRY4, INSIG1, LPXN, PAQR5, CXCL5, CXCL2, IL7R, ATP2B1, DUSP5, SERPINE1, IL1B

Column: ACEL-22-e13766-s001.xlsx-Gamma_Irradiation_Senescence_Up-Gamma_Irradiation_12Gy_Senescence_MCF10A
Caption: genes were consistently upregulated under all experimental conditions (Figure 2a, Figure S2a and Table **S1**)  Table S1:Supporting information  Click here for additional data file
Genes (393): NPC1L1, UBD, HSPB3, PCDHB2, MUC16, FPR1, CACNA1C, KLK6, C1orf74, PLA2G2A, MYL9, NCF4, SERPINA12, SCGB2A1, IVL, CCDC60, RAET1L, KCNK15, SV2B, TGM5, ASB2, LMO1, HLA-DQB2, CEACAM1, RHOV, FYN, KRT16, MUC4, BICDL2, ASPA, TLCD1, MX2, PTH1R, AZGP1, LTF, DLEC1, PADI2, S100A9, SLAMF9, GCNT3, HEPHL1, TMCC3, CYP2J2, ADAMTSL4, HEPH, CHI3L1, SYT14, IFIT2, SPRR2E, NFE2, MFAP5, SOX9, SPRR3, ADGRD1, HS3ST1, DEPP1, GNGT2, HFM1, C11orf96, KLK13, RARRES1, SPINK5, MSMB, REEP6, SEMA5B, EEF1A2, MRGPRX4, CADM3, RAB25, GAL3ST4, ADGRF1, ERV3-1, FXYD3, S100A8, MYL2, PPP2R2B, IGFBP3, IL1RN, TUBA1A, IRF9, INHBB, CLEC3B, ADAMTS14, S100A7, S100A12, KLK9, PLA2G4C, ANO2, B3GALT4, C2CD4C, ARMH1, CHGA, TLL2, CPNE4, LEMD1, HLA-DRB5, IFI27, RSAD2, KLK10, IGFN1, HSD17B2, A2ML1, IFIT3, PLA2G4E, RTP4, HHIPL2, RSPH1, MYH14, DHX58, SAT1, GAST, HDAC9, LIF, HLA-B, SLC15A2, IFIT1, B4GALNT3, CARD18, NFASC, ATP13A4, CRABP2, SYTL2, PRSS22, SLC26A9, DEFB126, CEACAM21, SERPINB7, SEZ6L2, CXCL11, SLPI, IGSF22, IL34, RHPN1, IL16, CCL5, NXF3, SAA4, LAMP3, NCKAP1L, RNASE1, COXFA4L3, UPK2, TVP23A, FOLR1, SBSN, KRT9, FST, H1-2, MYPN, TRAF3IP3, CLTRN, CD180, MGP, SERPINB4, FXYD1, CALML5, PIWIL4, KRT19, IFI35, CPE, LGALS2, MALL, SLC2A12, AGT, SHC2, CCL28, IFI44, CATSPERG, DUOXA1, CHI3L2, PLAU, SERPINB10, SPRR2D, OAS2, TREM1, CCDC80, KRT14, NSG1, ISG15, DRC10, ATF3, RINL, HLA-F, LMF1, CCL26, GADD45A, ATP6V1C2, C19orf38, EGFL6, PCDHGA4, S100P, LGI4, TREM2, SLC6A13, RHCG, RAB33A, EPHA4, SLAMF7, TYMP, WFDC12, SLC5A1, ASTN1, MATN2, ENDOU, KRT78, KLK5, CD53, P2RY6, SHC4, SLC6A14, KLK7, AOC1, MMP3, CPA2, IGFL1, SP6, PLEKHG4B, H4C8, TMPRSS13, STAG3, VWF, PCDH1, IL32, TSPAN1, ZMYND15, IL1R2, CXCL10, SPRR1B, PLK5, CD200R1, EFCAB12, SLC8A2, SUSD4, WFDC6, DHRS2, SDCBP2, PDZK1IP1, SLCO2B1, KRT6B, IGFL2, PLA2G4D, WFDC3, MYO1A, SSC4D, DEFB1, CFB, CSTA, SIRPB2, CTSS, TMEM270, CXCL14, HLA-DRB1, SERPING1, MARCO, COL13A1, ULBP2, TMEM59L, MAEL, MYO16, KRT23, KPNA7, CLDN4, GBP6, PSORS1C1, SERPINB3, MYO3B, SDSL, ACE2, POU2F3, NLRP3, VNN1, MYL7, IFI6, POU2F2, ANOS1, CXCL8, CDHR2, PSG4, MYL11, GPRC5A, SMIM22, SPRR1A, ZNF846, CXCL1, GDPD3, HAP1, SULT2B1, CYP4F2, SAA2, IGFL3, TINF2, ELF3, ROPN1, PGLYRP4, OASL, VAMP5, LMOD1, GCA, GPR37L1, SPRR2A, SELL, VWA3B, CTSV, KRT4, PCSK5, SLC22A14, PI3, MUC21, ADAMTS1, ANKRD35, LGALS9, LCN2, CYB5R1, ATP13A5, VILL, SLC15A3, RASGRP3, CXCL17, PLAUR, S100A5, MACC1, B3GNT8, TSACC, METRNL, FMO5, CAPN14, TCN1, TRIM73, ARL14, PTHLH, SAMD9L, IRF7, TNNT2, LY6G6C, ALDH3B2, PXDNL, KIF26B, SH2D6, CPA4, KLK8, CLCF1, IL2RG, NCCRP1, PLEKHG1, CLCN1, FOLR3, SCEL, TSPAN10, STARD5, WNT6, CHRNB2, FUT2, GSDMA, MRGPRX3, CALB1, PCSK1N, LSR, STEAP4, CCDC63, RNASE7, AMOT, EPS8L1, TMPRSS4, KLK11, CAMK2N1, GGT6, SERPINB2, PGLYRP3, PODNL1, PLCD1, RND1, MYOT, PZP, CHST2, TTC9, MPO, SPOCD1, RXRG, KLK14, FCGBP, TAGLN, GLYATL2, PTGDS, KRT34, HCST, IDO1, H3C4, CRYAB, CAMP, HLA-DRA, COL6A6, ADGRF4, ABCA8

Column: ACEL-22-e13766-s001.xlsx-HIFA_Signature_Up-DMOG_induced_Genes
Caption: genes were consistently upregulated under all experimental conditions (Figure 2a, Figure S2a and Table **S1**)  Table S1:Supporting information  Click here for additional data file
Genes (256): IGSF9B, H2BC5, ANG, ADAM12, PFKFB4, BNIP3, KDM3A, ANLN, STXBP1, LOX, INSIG1, VEGFA, PFKFB3, JPH2, QSOX1, SEMA6A, BAMBI, FOSL2, RLF, YEATS2, NEDD9, ADSS1, BCL11B, SEC24A, BNIP3L, ATP8B3, PTGS2, LINGO2, SH2B2, SLC2A3, ORC1, EGLN3, FZD10, PFKP, GPRC5A, EYA2, SLC6A6, STC1, FAM110A, GRB7, PKP2, PDLIM2, WASF2, F3, MRPS6, PPP1R3B, TGFB1, ZNF143, GJB2, BHLHE40, SLCO4A1, CMYA5, PGM2L1, PTX3, CLEC2B, FBXO42, STX3, CXCL8, DNAJB2, CCDC102A, TUBB3, NOTCH3, ABTB2, P4HA1, CIC, CLK3, SPRY1, SOX4, MSMO1, ZSWIM6, IER3, EYA1, IPMK, SYT7, PHF1, MAPK7, WDR45B, PCDH1, ZNF335, ADM, CCN5, BTG1, SLC6A8, SLC2A1, MXI1, TMEM158, KDM2A, CHRM3, ALKBH5, AFAP1L1, PGK1, PGAM1, RHPN2, PLOD2, PPP2R5B, EFNA3, RAB20, PTHLH, GJB3, CA9, CCNG2, IRX4, CSRP2, PER1, POFUT4, CD7, PAPSS2, ICAM5, MYADM, ELF3, NYAP1, ARID5A, RNF24, ZSWIM4, UBE2C, C10orf90, TENT5A, KIAA2013, CTSK, KIF3C, ITGA5, SCG5, PLAUR, ZSWIM5, DENND2A, CA12, AHDC1, ARRDC3, CXCR4, PTGS1, ULK1, RNF122, ITPR1, ANKRD37, KDM4B, LDHA, TMCC2, SYDE1, TNS1, KIF18B, ARID3A, LVRN, CDCP1, NOD2, JMJD6, ALDOA, SPAG4, MKNK2, NDRG1, CRABP2, VLDLR, NR1D1, ERO1A, TUBA1A, LRP1, ALDOC, ZNF395, HK2, CHST2, PANX2, MAP1S, MYH15, CCNP, HILPDA, BMP2, P4HA2, RORA, RARA, MEX3B, PRDM1, KLF2, SNTA1, SIAH2, TMEM81, HERC3, SLC1A1, MSANTD3, KDELR3, CDKN1C, CDCA2, VSIG1, MTMR4, PDGFB, HIVEP2, PNRC1, ACAP1, NT5E, PRR5L, RHOB, DOK3, RNF19B, TMPRSS3, FAM162A, CDKN2D, ACTA2, RAB40C, TCF7L1, PCBP3, CLK1, ARFGEF3, GLIS2, ZNF292, CACNB4, ARLN, RELT, RRAGD, TNXB, PLOD1, PIM1, PCSK5, PRDM10, GBE1, CAVIN4, GPI, ATF3, ING2, CBL, TAF9B, ITPKA, C1QL1, ANGPTL4, SOX9, IRS2, RAP1GAP, KDM6B, MIMS1, CSRNP1, ENO2, LOXL2, SERPINE1, RYBP, DAPK2, KCTD11, EGLN1, SH3BP5, VEGFC, ZEB2, TREM1, CNOT8, TMEM45A, STAC, INSIG2, ARID3B, PHF21A, PGF, NAV2, RSBN1, SLC5A3, PAG1, MIDEAS, CCDC17, KIF2C, DTNA, TRPV4, FAM47E-STBD1, TACR2
